Gene lists read by software from the paper's tables and supplementary files (Rummagene). Names were converted to human gene symbols, whatever the organism studied; row order is not kept.

Genes (9): F8, F2, F10, F11, ATP5PF, F5, F3, F9, F7
Column: mmc4.xlsx-S14_EFA_11Factor_Correlations-Table_S14_EFA_11-Factor_Correlations

Paper: PMC13653943
